Paper: PMC6288428
Source: Rummagene, which extracts columns of genes from supplementary tables. Genes are given as human symbols even where the study used another organism, and not in the table's order.

Column: fimmu-09-02885.nxml--Gene
Caption: Siglecs and bacterial pathogens in infectious diseases is emerging from genetic association studies (Table **4**)  Polymorphisms in human SIGLEC genes and association with disease/phenotypeSIGLEC1CD22CD33MAGSIGLEC5SIGLEC6SIGLEC8SIGLEC9SIGLEC11SIGLEC12SIGLEC14Various
Genes (11): CD22, CD33, MAG, SIGLEC1, SIGLEC11, SIGLEC12, SIGLEC14, SIGLEC5, SIGLEC6, SIGLEC8, SIGLEC9
